Paper: PMC8551610
Gene lists read by software from the paper's tables and supplementary files (Rummagene). Names were converted to human gene symbols, whatever the organism studied; row order is not kept.

Column: Table2.XLSX-Sheet1-Unnamed_2
Caption: Click here for additional data file
Genes (188): ADCY1 CXCL16 CXCR2 CSK GNAI2 CX3CR1 RAP1B RAF1 ADCY5 CRK GSK3B CCR4 ROCK1 NFKBIB PIK3R5 CCL5 CCL3L3 ITK ARRB2 GNG11 PIK3CD CXCR4 CDC42 CCL28 CX3CL1 AKT3 ADCY8 ELMO1 BCAR1 PLCB2 PIK3R1 PIK3R2 PREX1 FGR CXCL8 ADCY2 ADCY7 VAV3 FOXO3 PRKCD CCR3 CCL18 CCL13 MAP2K1 XCR1 XCL1 CCL4 CXCL5 RASGRP2 SHC1 NCF1 PIK3CG CXCL10 GNG7 CXCR1 GRK5 GNG13 PIK3CA CCL19 XCL2 CCR5 GNG3 CXCR3 CXCR5 RAC2 GRK4 CCL11 HCK CXCL12 LYN CCL7 CCL3L1 GNG10 PRKACB GNB1 CCR7 ADCY6 CCL27 GNGT2 CCL14 IKBKB CXCL3 CXCL9 GRB2 PRKX RHOA RAP1A CXCL6 SHC3 ADCY3 MAPK1 PXN CCL1 CXCL13 GNG2 GNB4 HRAS SOS1 CCR6 CCR8 CHUK CCL26 WAS ARRB1 GNAI3 DOCK2 PLCB4 CCL8 CCL25 CCL21 TIAM1 CXCL14 RELA CXCL1 IKBKG PRKACA ROCK2 GRK1 NRAS VAV2 GSK3A GNG5 CXCL11 SOS2 GRK2 RAC1 PIK3CB STAT3 PLCB1 MAPK3 CCL17 CCL20 PIK3R3 JAK3 GNG8 PTK2B PF4V1 CCL3 CCR9 NFKBIA CCL2 CXCR6 CCL4L2 PTK2 PPBP GRK7 PLCB3 NFKB1 JAK2 AKT2 AKT1 PARD3 PF4 VAV1 GNG4 ADCY4 CCL23 PRKCB CCL22 ADCY9 CCR10 CCR1 GRK3 GNAI1 PRKACG GNB5 CRKL GNB2 CCL15 TIAM2 SHC4 STAT5B CCL16 GNGT1 PRKCZ STAT1 SHC2 CXCL2 GNG12 WASL BRAF KRAS CCL24 CCR2 PAK1 STAT2 GNB3 GRK6
